Paper: PMC9286613
Gene lists read by software from the paper's tables and supplementary files (Rummagene). Names were converted to human gene symbols, whatever the organism studied; row order is not kept.

Column: ECI-51-0-s001.docx-2-Unnamed_0
Caption: treatments were collected using a standardized questionnaire. The anthropometric assessment was illustrated in the **Supplementary Material**  Supplementary Material  Click here for additional data file
Genes (5): CRP, MMP8, MMP9, MPO, TIMP1
